Source: Rummagene, which extracts columns of genes from supplementary tables. Genes are given as human symbols even where the study used another organism, and not in the table's order.

Genes (15): ITGB8 PRLR YWHAE GNB3 PIK3R2 IFNA4 THBS2 PDGFRA CREB1 YWHAG PIK3R5 PIK3AP1 NRAS GNG12 PPP2R3A
Column: oncotarget-07-29321.nxml--PI3K_Akt_signaling_pathway
Caption: significant pathways in cancer biology. Statistical analysis showed that 6 ZOL-deregulated miRNAs, such as miR-**1**  Hypothetical gene targets of 6 miRNAs deregulated by ZOL in MCF7PIK3CACREB3L1FOXO3IFNA7FN1IFNA17FGF23MTORITGA6TNNPTENMAPK1IFNA10FGF7GRB2

Genes (15): ITGAV CDKN1B KRAS COL6A6 EIF4E BCL2 IKBKB PPP2R5D GHR GNB1 IL7R JAK2 CDK6 GNB2 BRCA1
Column: oncotarget-07-29321.nxml--Unnamed_1

Genes (15): PDGFD RAC1 LAMC1 PIK3CG JAK3 IRS1 IFNA16 IGF1 BCL2L1 IFNA14 FGF18 CREB3L2 PDGFC PIK3R1 FGF9
Column: oncotarget-07-29321.nxml--Unnamed_2

Genes (15): CREB3L1 ITGA6 MTOR FGF7 FGF23 MAPK1 PTEN FN1 FOXO3 IFNA17 IFNA10 PIK3CA TNN IFNA7 GRB2
Column: oncotarget-07-29321.nxml--Unnamed_3

Paper: PMC5045398
